Gene lists read by software from the paper's tables and supplementary files (Rummagene). Names were converted to human gene symbols, whatever the organism studied; row order is not kept.

Genes (40): GZMB, KIR2DL4, ITGAM, CD1C, CD8B, CSF1R, CD79A, HLA-DQB1, STAT5A, CD2, HLA-DRA, TGFB1, KIR3DL1, CTLA4, KIR3DL2, CD3E, IL10, TNF, CCR7, IL13, MS4A4A, CCR8, ITGAX, STIM1, STAT5B, IRF5, STAT6, HLA-DPA1, LAG3, KIR2DL3, PTGS2, IL17A, IFNG, STAT1, TBX21, KIR3DL3, VSIG4, KIR2DS4, CD68, IL21
Column: fgene-12-747581.nxml--Description
Caption: the correlations between CLDN10 in STAD and related marker genes of infiltrating immune cells (**Table 2**)  Correlation analysis between CLDN10 and relate genes and markers of immune cells in TIMER2.0CorCD8 + T cellCD8BT cell (general)CD3ECD2B cellCD79AMonocyteCSF1RTAMCD68IL10M1 MacrophageIRF5PTGS2M2 MacrophageVSIG4MS4A4ANeutrophilsITGAMCCR7Natural killer cellKIR2DL3KIR2DL4KIR3DL1KIR3DL2KIR3DL3KIR2DS4Dendritic cellHLA-DQB1HLA-DRAHLA-DPA1CD1CTh1ITGAXTBX21STAT1IFNGTNFTh2STAT6STAT5AIL13TfhIL21Th17IL17ATregCCR8STAT5BTGFB1T cell exhaustionCTLA4LAG3TIM3(HAVCR2)GZMB

Genes (42): CTLA4, KIR3DL1, GATA3, STAT5B, PTGS2, HLA-DRA, VSIG4, ITGAM, STAT3, CD3E, IFNG, CEACAM8, CCR7, ITGAX, CCR8, GZMB, KIR3DL3, IRF5, KIR2DS4, BCL6, TNF, STAT1, KIR2DL3, KIR2DL4, CD163, STAT5A, STAT6, IL17A, FOXP3, KIR2DL1, HLA-DQB1, NRP1, HLA-DPB1, TGFB1, MS4A4A, CD1C, TBX21, IL21, IL13, LAG3, KIR3DL2, HLA-DPA1
Column: Table2.DOCX-0-STAD
Caption: Click here for additional data file

Paper: PMC8548647
